Source: Rummagene, which extracts columns of genes from supplementary tables. Genes are given as human symbols even where the study used another organism, and not in the table's order.

Genes (7): CCL2, FLT1, SERPINE1, VEGFA, IL10, TF, FGF2
Column: Table_1.DOCX-0-Gene
Caption: States. All RNA expression levels were normalized to 18S rRNA. Primers are listed in **Supplementary Table 1**  Click here for additional data file

Paper: PMC9396244
